Paper: PMC8067944
Gene lists read by software from the paper's tables and supplementary files (Rummagene). Names were converted to human gene symbols, whatever the organism studied; row order is not kept.

Column: NRR-16-653.nxml--Gene
Caption: **Table 1**  Primers used for qPCRKORMORMAP2TUBB3GAPDH
Genes (5): GAPDH, MAP2, OPRK1, OPRM1, TUBB3
